Paper: PMC6359923
Source: Rummagene, which extracts columns of genes from supplementary tables. Genes are given as human symbols even where the study used another organism, and not in the table's order.

Column: mjy052.nxml--SLC
Caption: genes and 52 subfamilies. We describe a comprehensive similarity relationship of SLCs superfamily (Figure **1**)  Representative SLC transporter-relevant human diseasesSLC2A2SLC16A11SLC30A8SLC6A1SLC6A12SLC6A15SLC30A10SLC24A4SLC2A9SLC16A9SLC17A1SLC17A3SLC22A11SLC22A12SLC4A7SLC6A13SLC8A1SLC12A1SLC12A3SLC14A2SLC22A4/5SLC24A3SLC35F1SLC39A8SLC39A13SLC25A32SLC7A9SLC34A1SLC22A2SLC22A5SLC22A23SLC25A15
Genes (31): SLC22A2 SLC16A11 SLC12A3 SLC22A11 SLC30A10 SLC25A15 SLC4A7 SLC24A3 SLC39A8 SLC34A1 SLC2A2 SLC16A9 SLC22A12 SLC39A13 SLC14A2 SLC12A1 SLC6A1 SLC6A13 SLC25A32 SLC22A23 SLC24A4 SLC30A8 SLC22A5 SLC35F1 SLC2A9 SLC8A1 SLC17A1 SLC7A9 SLC6A12 SLC6A15 SLC17A3
